Paper: PMC11472618
Gene lists read by software from the paper's tables and supplementary files (Rummagene). Names were converted to human gene symbols, whatever the organism studied; row order is not kept.

Column: main.nxml-Table_1-Unnamed_0
Genes (7): CAT, SOD1, SLC38A1, GPX1, GSS, SLC38A2, SOD2
